Gene lists read by software from the paper's tables and supplementary files (Rummagene). Names were converted to human gene symbols, whatever the organism studied; row order is not kept.

Genes (6): CCL2 GAPDH IL17A IL18 IL1B IL6
Column: MI2022-3306559.nxml--Genes

Paper: PMC9576419
